Paper: PMC7488550
Source: Rummagene, which extracts columns of genes from supplementary tables. Genes are given as human symbols even where the study used another organism, and not in the table's order.

Column: 13059_2020_2026_MOESM4_ESM.xlsx-Sheet1-approved_gene_symbol
Caption: across the four traits/studies of interest. The detailed information is provided in Additional file **4**  Additional file 4 Table S3: Heart disease-related PTWAS significant genes validated in OMIM
Genes (383): PKP2 HCCS EPHX2 TNNI3 SDHC SLC2A2 LMNA COX6A2 MYH11 TRIM37 PRKACA ATP6V1A MYH6 DHCR24 GNAI2 SDHAF1 VMA22 MRPL44 BRAF XYLT2 LOX AKT2 LDB3 DSP NSDHL SLC25A20 SUGCT SMAD3 YARS2 SLC22A5 OFD1 KCNE3 IRS2 ABCA1 KRAS FXN MTO1 LYZ COL4A3 PHKA2 PAX4 MYLK2 NDUFB11 NFU1 ERCC6 TAPT1 COX20 ZNF687 RYR2 SCN5A EPOR GATAD1 FMO3 CCND1 SGO1 ERCC4 CACNB2 SERPIND1 WNK1 ACTC1 FOXF1 DES PKD1 LDLRAP1 PCNT DPP6 ARMC5 NKX2-5 NEXN BLK NEUROD1 KCNH2 SDHB ADA2 CALR CEL HMBS NEK8 SMAD4 ATAD3A DMPK FKTN LBR ATPAF2 CFB FHL1 KCTD1 PLIN1 RBM20 MGP ARHGAP31 C3 VCL ACTN2 IDUA PCSK9 LDLR SPRY2 FAH TSFM CRYAB TNNI3K DYRK1B MTNR1B SCNN1B ZMPSTE24 NRAS DSC2 VMA12 ANK2 AGK COX6B1 HNF4A GBA1 GCK PPARG JPH2 TNNT2 BLM ELAC2 MIPEP TPM1 BANF1 MAPK8IP1 XK CALM2 B2M SP110 LPL TTPA SMC1A GDNF CACNA1H RSPO1 TNNC1 PRKAR1A LRP6 GLA TGFB3 GPD1L MIB1 ALG10B MAP2K1 NOTCH2 TMEM70 NPPA LIPC CALM1 CFI SOS1 COQ7 SOST CYP27A1 TMEM126A INS XYLT1 HADHA HMGA1 ACAD9 JUP ATP5F1E TAB2 RIT1 TTN SLC25A4 KCNJ11 WFS1 COX8A GCGR THPO PRDM16 MTTP LCAT NONO PRKAG2 EMD ANKS6 FLNC G6PC1 COX14 EGFR BBS1 DHCR7 CFHR3 BOLA3 MYH7 TCF7L2 WT1 SMARCAL1 PPP1R17 APOA5 BMPR2 NME1 COQ4 COL4A4 HCN4 CSRP3 HBB KCNJ5 PPA2 SMPD1 MYBPC3 ABCC8 CACNA1C MYL3 CYP11B1 AGPAT2 TMEM43 MRPL3 MAX MEF2A ELP1 CYP21A2 SDHD NF1 GATA5 ALMS1 AIP TACO1 LAMP2 APOB NDUFS4 JAG1 COQ2 PDE3A MRPS22 AKAP10 CASQ2 SCN4B PDE11A KLF11 ACADVL NUP155 RET KLF1 SLC25A3 MUC1 SNRPN CFH EYA4 TMEM127 MAFB INSR XPNPEP3 NFIX KCNE2 COA5 HSD17B10 HGD GNAS PET100 DTNA SLC37A4 PAM16 PKD2 TRDN CAV1 OCRL ERCC8 ABCC9 MYPN GNPTAB SCO2 GJA1 CD46 CUL3 SC5D USP8 SCN1B HSD11B2 RAF1 GLB1 NR3C2 VHL LARS2 MLYCD CYP17A1 FBN1 TECRL NDN COA8 ENPP1 ACTN4 SDHA KIF1B SCO1 FTO DSG2 NPHP1 YY1AP1 TSPYL1 LIAS PTPN1 GJA5 CPOX CACNA1D ABCC6 ABCG5 IGF2BP2 MYL2 DNAJC19 LIPA WNK4 TMEM237 ITGA8 GANAB APTX GLRX5 CLN3 ECE1 INVS ACVRL1 NSMCE2 SERPINA6 GPD2 COL4A5 SH2B3 THBD MYL4 FBXL4 PLN FN1 GUCY1A1 PDGFRA OPA1 BSCL2 FASTKD2 PIGT TANGO2 NR3C1 ACTA2 EIF2AK3 SCN2B HNF1B BAG3 CEP19 RETN DLD HADH CCDC28B RAI1 KRT18 GHR KLHL3 SLC25A13 KRT8 MFAP5 FGA PIK3R1 CD2AP APPL1 COA6 HNF1A KCNJ2 BCS1L SLC30A8 TLL1 SLC2A10 CAVIN1 MYOZ2 JAK2 GNS PPP1R3A COX10 PTPN11 KCNA5 HGSNAT VPS33A ABCG8 NAGLU EBP SGSH DGAT1 CFHR1 AARS2 SHOC2 UBR1 KCNE1 ARL6 HRAS PDX1 CAV3 KCNQ1

Column: 13059_2020_2026_MOESM4_ESM.xlsx-Sheet1-ensembl_gene_id
Caption: across the four traits/studies of interest. The detailed information is provided in Additional file **4**  Additional file 4 Table S3: Heart disease-related PTWAS significant genes validated in OMIM
Genes (384): SERPIND1 PAX4 PTPN1 NEK8 COQ4 CSRP3 CYP21A2 LAMP2 OCRL ARMC5 KIF1B CALR GNS PDX1 THBD RETN RAF1 ZMPSTE24 SLC2A10 COX10 NDN CACNA1D HSD11B2 ATPAF2 ARHGAP31 TPM1 WNK1 SGSH COA5 GLB1 MUC1 AGPAT2 TAFAZZIN GNPTAB NF1 MIPEP LARS2 AIP THPO NPHP1 DNAJC19 HMBS JAK2 TMEM43 MTNR1B SMAD3 KLF11 PRDM16 DSC2 JAG1 ABCA1 TMEM237 KCNE2 XYLT1 WFS1 HADH ABCC8 OPA1 ATAD3A DSP RIT1 NSDHL SLC25A3 SMC1A GBA1 ADA2 GDNF MEF2A GPD1L TAB2 CFH EPHX2 GATAD1 TNNI3 MFAP5 FTO SLC22A5 COX8A GNAS MTTP ANK2 KCNA5 ARL6 BAG3 RBM20 CAV1 NOTCH2 DSG2 SMAD4 EYA4 GLRX5 RAI1 SDHAF1 COA8 SCO2 TMEM127 LIAS COX14 MYOZ2 GJA1 DGAT1 NFU1 COQ2 CRYAB COL4A3 HNF1B CFHR1 CD46 CACNB2 HNF1A BANF1 ANKS6 PCSK9 LDLRAP1 KCNJ2 INS RSPO1 USP8 ABCG5 LDB3 ATP5F1E KCNE1 FXN LYZ FOXF1 ACTA2 FBXL4 ECE1 CACNA1C SHOC2 JPH2 COL4A5 COQ7 DHCR7 NR3C2 NFIX MAFB SERPINA6 HSD17B10 TNNC1 SH2B3 ITGA8 GNAI2 TSPYL1 FGA VMA12 RYR2 MYLK2 GANAB NRAS NSMCE2 MTO1 LDLR EGFR GCGR SP110 MYL3 PRKAG2 MAP2K1 JUP HCN4 ENPP1 ACTN4 AKAP10 XK DHCR24 MAX ERCC6 SUGCT FAH PRKAR1A CASQ2 SCN5A EMD HADHA VMA22 ALG10B NKX2-5 INSR DLD CCND1 AARS2 BLM ALMS1 DTNA PET100 GUCY1A1 GJA5 NDUFS4 C3 MIB1 SPRY2 PAM16 SLC30A8 CYP11B1 HBB CALM2 G6PC1 EIF2AK3 IGF2BP2 SCN1B IRS2 PTPN11 COX20 BMPR2 TRIM37 SDHD PDE11A SLC25A13 TANGO2 SOS1 SOST PPP1R3A PKD2 TTN MYH7 BCS1L TNNT2 HNF4A SMARCAL1 PLN LPL FBN1 PIK3R1 PKP2 PPARG ABCG8 NDUFB11 NUP155 PIGT BLK KCNJ5 CACNA1H NR3C1 PHKA2 TMEM70 PCNT MYH11 DMPK KCNJ11 HRAS YARS2 FHL1 CUL3 CAVIN1 ACADVL EPOR SNRPN DPP6 VPS33A SLC25A4 SLC2A2 APOA5 LRP6 TAPT1 WT1 SLC25A20 KCTD1 MRPS22 SCNN1B ACTC1 MYPN VCL MYL2 TLL1 ELP1 LIPA TSFM WNK4 BOLA3 ATP6V1A ACAD9 NEUROD1 YY1AP1 MLYCD COA6 PPA2 RET APPL1 EBP GCK TRDN NEXN KLHL3 MGP LOX LMNA KCNH2 KRAS FMO3 TCF7L2 CFHR3 CAV3 ACVRL1 PLIN1 SDHB CCDC28B MAPK8IP1 OFD1 MYL4 IDUA GPD2 MYH6 KCNQ1 XYLT2 SCN4B SDHC CFI TACO1 TTPA FLNC SGO1 TGFB3 CYP17A1 ABCC6 KRT18 UBR1 KRT8 AKT2 CEP19 GLA CYP27A1 CALM1 ELAC2 MYBPC3 DYRK1B FASTKD2 BSCL2 CEL CFB GHR APTX SCN2B PDGFRA MRPL3 FKTN PPP1R17 SMPD1 ZNF687 GATA5 NME1 CPOX SC5D DES KLF1 TNNI3K TECRL CLN3 ABCC9 TMEM126A XPNPEP3 BBS1 KCNE3 FN1 NAGLU INVS APOB VHL B2M HGD COL4A4 AGK HCCS PRKACA PDE3A LIPC ERCC4 NONO LCAT MRPL44 BRAF NPPA HMGA1 ACTN2 ERCC8 COX6B1 HGSNAT LBR CD2AP SDHA COX6A2 PKD1 SCO1 SLC37A4
